Paper: PMC8873005
Source: Rummagene, which extracts columns of genes from supplementary tables. Genes are given as human symbols even where the study used another organism, and not in the table's order.

Column: 41380_2021_1281_MOESM2_ESM.xlsx-deseq_5_weeks-Probe; 41380_2021_1281_MOESM2_ESM.xlsx-deseq_5_weeks-Feature
Caption: Supplementary Table S1
Genes (318): RET, HSPA2, PLOD2, CEMIP2, BOC, KCNS2, DRP2, HOXA2, EPHA5, LNX1, RAB32, SYT1, TFF3, TP63, DCLK1, PTPRU, HMGA2, ADCYAP1R1, ETS1, LRMDA, USP13, RCAN3, SRD5A1, NTNG2, CYP27A1, PPCS, HK2, GSX1, NBEA, SERTAD4, ERRFI1, ESPN, IL17RA, BARHL1, FILIP1, SLFN5, AK4, AGAP1, STC1, NCAM1, LCN9, S100A16, PALM2AKAP2, TRIM29, MASP1, CD36, PRRX2, GABRB2, CRIM1, NEUROD2, APCDD1L, MYT1L, PDZRN3, KCNA5, LIN28A, TIE1, IRAK1, IL13RA2, CLMP, GPR139, PRTG, MCL1, NPTX1, HS6ST2, PRPH, SYTL2, STUM, NEFH, PTPRO, ROR1, GRIK2, SERPINB5, PDGFB, AKAP6, NRP1, POLR3G, ZFP36L1, NPTX2, CLSTN2, RGS10, SMOC1, WSCD2, PGM1, SFXN3, ATP9A, TMOD2, HES2, RASD2, GJD2, CERS2, ZSCAN18, PRDM14, DRD2, CABLES1, PLA2G2A, LYPD1, NCS1, KLF11, B4GALNT3, IAH1, DNAJC22, STX3, NPPA, OLFML3, GPRIN3, SP6, SMIM43, PLAG1, KRT15, TGFBR3, LAMP5, DCLK2, NNAT, EVX2, THRB, FLT1, STK17B, NMB, NSD1, LRRC38, CBLB, ZYG11A, BST2, DMBX1, GLMP, SLC45A3, TMEM176B, MAP1LC3A, DDIT3, SLC7A2, FUCA2, SDC4, DDN, PCDHB14, RASGEF1B, MTHFD2, REC8, TNFRSF10D, CLEC4G, ATP8A1, NELL2, ZNF804A, CGN, TNFRSF1B, APLNR, SLFN11, VAX2, MLC1, CADM3, TMEM45A, NRXN3, RHOU, NTN1, CACNG3, RASSF4, ARX, TRIM65, F2RL1, MXRA8, HS3ST3B1, GSTA4, MTHFD1L, EGR2, CDH4, AIRIM, TMEM176A, PRDM8, CRACR2B, TRAK1, CCK, PHF24, GPX7, H2AC6, RORB, FGD5, RIT2, SLC2A3, RTN1, LHX2, NPPC, CRYBG3, ADIPOR1, TOX, NDRG1, STC2, PCSK1, HOXB2, TMPRSS15, BCL6, ACSL1, HS3ST5, MAFB, ZNF681, NLRX1, RGS4, LHX9, TENT5B, ZNF558, TFAP2A, RTL1, CKLF, CALB1, DIPK1C, SORCS1, SEZ6, UBE2QL1, CCND1, PRKCD, PNMA3, NR4A2, ANOS1, POFUT4, ENC1, ZMAT4, RRS1, ARPP21, ACOT9, ADGRB1, SEMA3A, CCDC3, CREB5, MAB21L1, KALRN, FGF10, KRT19, NEUROD6, LMO2, PLPP2, TNS1, MT1X, AFAP1, FXYD5, CPLX2, LRAT, MAPK11, FOXH1, LDLRAP1, SOST, FSTL5, EVX1, THUMPD3, SLC25A13, SH3RF1, POU5F1B, CELF2, NTM, DUSP4, SSUH2, TACR1, SYT13, VEGFA, CHST11, FST, LRRTM4, TPM2, BIK, COL17A1, GJA5, PDYN, SLC35F3, MYL9, FZD7, FOXJ1, CTIF, FRMPD1, GPR50, WNT4, PROC, RFX5, PCSK2, ADRA2A, DPT, MTUS2, GRK5, NXPH1, NT5DC1, AURKA, PAX5, MYO10, DAPL1, ZNF703, NXPH4, LYN, TRIM22, CAV3, SLC16A3, SORL1, SLC39A14, MSC, SLITRK3, GRM3, CALM1, UHMK1, CXCL14, STK26, PRKCB, PCBP3, SYT6, OAF, CHODL, LRRC61, PLA2G4A, PRKCE, RAB3IL1, NKX6-2, TM4SF1, ADAM12, EMC10, FOXN3, HOXA1, TESMIN, PPP2R1B, PBX4, PITX2, XKR8, CD4, SLC8A2, RASSF2

Column: 41380_2021_1281_MOESM2_ESM.xlsx-deseq_5_weeks-ID
Caption: Supplementary Table S1
Genes (319): LHX2, PBX4, DPT, OAF, RCAN3, STC2, MT1X, PROC, PRPH, AGAP1, DRD2, TRIM65, TACR1, PRKCB, SP6, ROR1, RTL1, PTPRO, SORCS1, ANOS1, LRAT, FZD7, ZFP36L1, DDIT3, ADIPOR1, FUCA2, FGF10, STC1, SLC2A3, NSD1, PNMA3, NKX6-2, ZYG11A, KCNA5, PLA2G2A, CALB1, GRIK2, RFX5, REC8, PLPP2, CXCL14, TOX, SFXN3, EVX2, FST, PRRX2, CTIF, WSCD2, NR4A2, HOXA1, ZNF737, CBLB, LRRC61, CKLF, EGR2, ARX, ZSCAN18, PCDHB14, SLFN5, PLOD2, BST2, HK2, DRP2, PHF24, SLC25A13, APCDD1L, SLITRK3, CELF2, DMBX1, ARPP21, AK4, USP13, TRIM22, BCL6, MAB21L1, TRIM29, NRP1, LIN28A, DIPK1C, TIE1, GPX7, GSTA4, GPR50, PLAG1, LCN9, PCBP3, FOXJ1, PAX5, HMGA2, PDGFB, VEGFA, NPTX2, CALM1, KCNS2, XKR8, PRKCE, GLMP, RORB, APLNR, MLC1, MCL1, CLMP, NEFH, TFF3, MYO10, PTPRU, RASSF4, TFAP2A, HS3ST5, F2RL1, NTM, LRMDA, HSPA2, HS3ST3B1, SYT1, NDRG1, EPHA5, NEUROD6, LRRTM4, CEMIP2, FOXN3, TGFBR3, PCSK2, TPM2, LYPD1, MTUS2, AURKA, DAPL1, MAFB, PDZRN3, CRYBG3, MAPK11, RIT2, GJA5, NTNG2, DDN, CCND1, ZNF681, CADM3, FRMPD1, LYN, LNX1, NRXN3, NCAM1, CLEC4G, IL17RA, COL17A1, PGM1, GPRIN3, ATP9A, ERRFI1, RRS1, ADAM12, MSC, TMOD2, SEMA3A, SEZ6, PDYN, FOXH1, ADGRB1, RET, NNAT, MYL9, PRDM14, CD4, RASD2, SSUH2, SLC39A14, TNFRSF10D, TMEM176B, MYT1L, MASP1, H2BC4, GPR139, B4GALNT3, UHMK1, SLC35F3, BIK, AFAP1, RGS4, CREB5, FXYD5, SYTL2, GRK5, SORL1, CCK, SYT13, SRD5A1, ADCYAP1R1, NTN1, LHX9, AKAP6, NPPC, MTHFD1L, ESPN, FSTL5, CYP27A1, NXPH1, HES2, DCLK2, PCSK1, EVX1, ATP8A1, IL13RA2, TRAK1, STK17B, CAV3, OLFML3, MXRA8, TNS1, PPP2R1B, RAB3IL1, KRT19, GRM3, RAB32, GJD2, CGN, DUSP4, TM4SF1, CHST11, IRAK1, KALRN, BARHL1, NPTX1, CERS2, UBE2QL1, RASSF2, PRTG, CPLX2, GSX1, TMPRSS15, IAH1, GABRB2, NLRX1, LDLRAP1, NEUROD2, HS6ST2, SMOC1, SOST, KRT15, ACOT9, FLT1, NBEA, AIRIM, EMC10, PRKCD, POU5F1B, SYT6, ADRA2A, SLC16A3, HOXB2, STK26, TENT5B, CRIM1, TP63, CHODL, BOC, PRDM8, ZNF804A, NMB, ENC1, THRB, POLR3G, KLF11, RGS10, CDH4, PPCS, SDC4, LRRC38, FILIP1, FGD5, RASGEF1B, SH3RF1, THUMPD3, DCLK1, PLA2G4A, MAP1LC3A, RHOU, CCDC3, LMO2, SERPINB5, ETS1, CLSTN2, TNFRSF1B, SERTAD4, RTN1, POFUT4, S100A16, PITX2, SMIM43, CABLES1, VAX2, SLC7A2, MTHFD2, STUM, NT5DC1, HOXA2, H2AC6, DNAJC22, TMEM45A, ZNF703, CD36, TESMIN, CACNG3, WNT4, NCS1, NELL2, ACSL1, SLC45A3, SLFN11, ZMAT4, CRACR2B, ZNF558, SLC8A2, NPPA, LAMP5, TMEM176A, STX3, NXPH4

Column: 41380_2021_1281_MOESM3_ESM.xlsx-deseq_7_weeks-Probe; 41380_2021_1281_MOESM3_ESM.xlsx-deseq_7_weeks-Feature
Caption: Supplementary Table S2
Genes (629): ARMC3, DCLK2, TWIST2, SEMA3E, KLHL25, RAB7B, PRPH, ABCA3, ETS2, ZNF736, KCNS3, H2BC5, SFN, CFAP126, CHST1, KIF26A, KRT8, PRTG, CACNA2D1, DSP, CASQ2, H3C6, NCAM2, IER5, PRDM14, CIMAP3, POGLUT1, GORAB, CYLD, EDA, SHH, LRRC61, SEC23IP, PTPRR, BMP6, IGFBP3, KCNA5, LMCD1, CD36, SORBS1, PEAR1, KRT5, GPC1, ZNF655, ARSL, CNST, CP, CADM3, MAFB, RFX5, CACNG4, ENHO, MYRIP, NKX6-2, TEF, CD177, FOXJ2, CDH13, EN2, NRP1, PLEKHH1, CD46, NDST1, LRP4, RIOK2, TOX2, SYT6, FAM216B, ARHGAP36, ZC3H11A, PLA2G2A, PHKA2, FZD9, RCAN3, CTNNAL1, WNT10A, NECAB2, PALM2AKAP2, ADM, CLXN, TCF15, PTN, CCL11, PCSK6, MRGPRF, PKN1, CDKN2C, ADCYAP1R1, IL33, FXYD5, B4GALNT4, GLP1R, LIG4, FGD5, TLE1, NTRK1, PITPNM3, TNFRSF11A, ARHGEF6, LTBP4, NKX6-1, ACOT9, SLC17A7, ECHDC1, FABP7, MLF1, PMCH, CCDC3, CPM, TFAP2C, IQCE, GPATCH4, PANX2, RSPH4A, MSX1, SSX2IP, HS3ST2, KRT14, FGFR2, SSTR1, PTPRU, SDK1, MEIS2, OLIG3, NTN1, SLFN5, BMP8B, BMS1, PRR5L, NPTX1, HEY1, CBLN1, GPX7, EIF5B, LLGL1, RIMBP2, BTBD1, NEFH, FNDC4, TMEM108, NFIB, SPAG16, LRRC20, TPRG1L, PKN3, C1QL1, PROC, TLCD4, CHCHD7, VIPR2, WNT4, ZFP28, CDC42BPA, SLC6A17, CEBPA, PAG1, VCAM1, SHISA9, ARX, SMTNL2, SMOC1, RIMS4, MASP1, KCNK12, SORCS3, STOX1, XKR8, DMRTA2, SNCB, JAM2, VAX2, PLAG1, MGAT4C, TRH, LRRC3B, PIK3C2A, OPHN1, PATJ, POU5F1B, KCNS2, CKLF, ZIC2, PLEKHA1, CEP15, CHDH, GAB1, SPOCK2, CFAP52, ZSCAN18, ARHGEF19, CHMP2B, SUSD4, ABHD10, NPTX2, CDH4, MLLT1, SYT13, PRR5, NR5A2, TMIGD2, PHF24, VSIG2, GPM6B, GPI, TBCD, CTXN1, PPP2R1B, CTSK, THUMPD3, EPB41L3, ARNT2, P2RX3, AKAP12, OMG, SPINT1, RIC8B, TESK2, SLC5A6, MLIP, CHRDL1, PRRX2, MORN3, NMU, TP73, PDGFB, PWWP3B, SLC35F1, PCDHB14, GJA5, STRADB, PCSK9, FADS3, ASIC2, H2AX, COL4A2, ARHGEF25, NEK7, TBR1, CIMIP5, GATA2, DBI, TESC, DUSP6, PLCB3, PACS1, MT1X, PEA15, LMX1A, GPT2, ZNF280D, DKK2, NRGN, SLC39A14, RANBP2, TPM2, STAR, DVL3, MIER1, TUNAR, TLL2, ERFE, MXRA8, GAD2, FEZF2, PLXNB2, FBLN7, KCNK9, SUCO, PPEF1, VIM, SIRPA, PALD1, MAPKAPK3, TSHZ2, WDR38, BRINP1, PGCKA1, NPPA, EPHA3, TNIP1, LAMC3, PENK, PNMA3, EPHA7, OTOG, FOXG1, EOMES, PRKCE, TBX3, TES, SPTLC2, C2CD2, C21orf91, ALPL, CNPY1, TTR, EFCC1, MIGA1, CARTPT, SLC1A3, CCDC40, CXCR4, TSLIG1, EZR, GNAI2, GYS1, WDR49, CUZD1, HES2, NLGN3, NDFIP1, ADGRG1, GPNMB, GUCY1A1, FGD1, LYPD1, MYH7, PLAT, GALNT15, TMEM200A, MAP1LC3A, SORL1, PKDCC, ZFYVE16, GBX1, CEMIP2, PPL, TEX30, CXCL12, EDNRB, HOXB7, VAMP1, RASSF4, C1orf115, TAF13, ODR4, ZFHX4, TAFA4, KISS1R, DIO2, CALB2, VGLL3, SYT9, CLIC6, PLXNB3, DNAJC21, FBXL7, SRL, THBS2, SAMD11, DDIT4, H2AC6, DDX21, RPH3A, AKR1B1, INHBB, FOXI2, TSPAN11, DYNLT5, ITPKB, NTNG1, PIPOX, EDEM3, ARFGEF2, GREM2, TMPRSS7, GYG1, DPYD, NEK6, A4GALT, SLC22A3, PLCD3, CDC14A, PHKB, LSR, LAMP5, ERBB2, ITGB5, ZFHX2, NGF, TXLNA, NDP, MFGE8, SPSB1, GPR139, NEFM, TFAP2A, EBF4, GNG7, LGR4, AKAP14, METRN, EFTUD2, ZRANB2, TMEM94, CTIF, DGKZ, AGTR1, GDF10, GASK1A, RAB26, DAW1, SPMIP2, SKIL, PODXL, MPPED2, OTX1, GABPB2, ZNF883, AGRN, NPRL3, GRM3, KRT19, ANO1, CDH20, SLC25A13, PXN, PNOC, LRMDA, SEMA4G, POLR1F, RGS4, SNX8, PCDH10, FAM43A, TMEM71, PRICKLE2, SNCG, SERINC2, ST6GALNAC5, ANKRD10, PPP1R3C, ATP10D, SLC16A14, KRT17, CNTN3, ZFHX3, FAM162A, CCDC69, EPHA2, MDGA1, SLC24A3, CDH6, ANPEP, APLN, DRC1, H2BC18, CDC25B, BAALC, RGCC, GPR50, JUND, FAM163A, STX3, RAB27B, TBC1D1, CAPZA1, DAB2IP, DTX3L, TSPAN2, ECRG4, MAB21L2, CFAP77, ETV3, CASQ1, ECM1, NRIP2, KLF1, ERMN, CA12, EMX2, MTURN, AK2, PLPP4, AK7, BLZF1, TAC3, GRIK3, FOXC1, LPAR6, IL13RA2, B3GAT2, TMEM176B, NELL1, KRT81, RELN, VEGFD, HOXB1, MLC1, FAM81B, SERPINA5, RHOU, HAS3, CDH15, CSTPP1, CPT2, TMCO1, BARHL1, CFAP107, CFAP276, DDN, NEUROD6, PYGM, SPHKAP, LRFN3, RSRP1, CCKBR, TMEM176A, VEPH1, MTUS2, RAI14, KDR, FAM78B, CAPRIN2, NSD1, B3GALT1, PPP1R14B, SST, PDLIM3, ADRA2A, RAP1GAP2, PRDM8, TTC14, RAP2B, COLGALT2, MT3, STK26, ARHGDIB, DHRS3, HRK, TSPAN5, IL17D, HSPA2, CERS1, EMX1, FYN, MRI1, TMEM8B, STK32B, TCF7L1, RGS2, AMBN, CARD10, TIE1, DEPDC7, KCNG1, ESPN, STUM, TNFRSF1B, SFXN2, LRFN1, GOLGB1, SLC2A13, DAZAP2, CCND1, TMEM163, LARS2, FOXJ1, TEKT1, IL4R, DNAJB4, TMED5, AQP4, UHMK1, MYO1D, TRIM4, ACBD3, NCALD, CHST9, GFAP, ALDOB, HOXB2, CLYBL, TOR1AIP2, NEMF, SNED1, TRMT1L, HK2, APOBEC3C, APLNR, WNK2, SLC16A12, APPL2, MPHOSPH10, SEPHS2, CHGB, MICALL1, FUCA2, SPMIP6, USH1C, ICMT, CSRP2, PLEKHG1, H2BC12, NEFL, GOLT1B, NEUROD2, PHYHIP, ACSL4, DCBLD2, RASSF2, RET, CHST6, ZC3H12B, NPR2, DMRT3, TGM2, LHX2, WNT8B, DRC8, LRP2, GNL3, ZNF558, CDH22, GALNT17, ITGA7, GTPBP1, FBXO22, CAMK1D, NME3, CFAP45, DCT, MAP7, EPN1, SPOCK1, SLAIN1, LRRC75A, FHL1, LPCAT2

Column: 41380_2021_1281_MOESM3_ESM.xlsx-deseq_7_weeks-ID
Caption: Supplementary Table S2
Genes (631): SORL1, ST6GALNAC5, KCNK12, RCAN3, SST, ICMT, RET, LPAR6, ECRG4, TTC14, HK2, NOL3, CA12, FOXG1, KCNA5, GASK1A, EPHA2, EDEM3, SLC5A6, CNST, TAF13, SPOCK2, SEMA3E, FAM81B, ARFGEF2, CLIC6, DNAJB4, LLGL1, POU5F1B, PDLIM3, LRRC61, NTN1, ZFHX3, H3C6, CACNG4, RAI14, NGF, EMX2, PMCH, TBC1D1, BARHL1, KCNK9, NTNG1, SUSD4, IL4R, MYH7, ADGRG1, CHST6, USH1C, RAB7B, TBCD, NLGN3, TNFRSF11A, SORBS1, TPM2, KLHL25, PRTG, NCALD, SKIL, LIG4, DVL3, ACOT9, LRRC20, ARHGDIB, TAC3, PLAT, PPEF1, TEKT1, CLYBL, MAB21L2, WNT10A, FNDC4, OTOG, SLC6A17, PPP1R14B, PNMA3, H2BC12, CASQ1, TSHZ2, DRC8, MLIP, PEAR1, AKAP12, BTBD1, SERPINA5, TP73, TCF15, MAPKAPK3, CALB2, MT1X, ARNT2, GPR139, CARTPT, GPX7, SIRPA, CDH20, TOX2, CFAP45, SUCO, GOLGB1, KCNS3, STOX1, THBS2, LAMP5, TRIM4, VEPH1, STK32B, MFGE8, MORN3, MLF1, RIOK2, NEFH, B4GALNT4, ADRA2A, RGS2, JUND, AK2, DUSP6, DYNLT5, MAP7, SEPHS2, SEMA4G, ERMN, SPAG16, ASIC2, GPT2, ARSL, DKK2, ALPL, KCNS2, PXN, IL13RA2, CHRDL1, CEMIP2, APLNR, MIGA1, RIMS4, NPPA, NELL1, NRIP2, GTPBP1, LMCD1, HOXB7, SHH, CYLD, FHL1, IL33, TESC, TNFRSF1B, GALNT17, SAMD11, MSX1, ANO1, CAPZA1, MXRA8, PITPNM3, AMBN, PRRX2, MIER1, PPP1R3C, P2RX3, ODR4, CUZD1, DIO2, PALD1, PKN1, EDNRB, PKDCC, EMX1, ECHDC1, RGS4, ZIC2, SLC39A14, CXCR4, FADS3, CHGB, HSPA2, C1QL1, WNT8B, GORAB, KRT5, DDX21, FOXI2, RSPH4A, PGCKA1, TSLIG1, TMEM163, TEX30, VEGFD, BLZF1, CIMIP5, STK26, ARHGEF6, ARMC3, FUCA2, SNED1, ECM1, GALNT15, VIPR2, NTRK1, NEK6, TMEM94, CPT2, APOBEC3C, FAM216B, PANX2, PHF24, AKAP14, TFAP2A, DAB2IP, AQP4, ZFHX4, TSPAN2, GABPB2, UHMK1, CCDC69, GPM6B, ABHD10, NEUROD2, LRMDA, PCSK6, H2BC8, LHX2, TMED5, NME3, APPL2, DMRT3, TRMT1L, HS3ST2, SLC25A13, KRT19, CCKBR, SNCB, PRDM8, NDFIP1, DRC1, GNAI2, ADCYAP1R1, CEBPA, CTNNAL1, LRFN1, PACS1, HOXB1, WNT4, ZFP28, KCNG1, TNIP1, BAALC, BMP8B, ETS2, RPH3A, CDKN2C, ERBB2, RASSF2, NECAB2, CSTPP1, KRT17, PNOC, CP, ZC3H11A, C21orf91, CNTN3, CAMK1D, SNCG, OTX1, TLL2, ZC3H12B, CFAP276, MLC1, NEMF, FGD5, CDC42BPA, H2AX, PPL, RSRP1, DPYD, RAP2B, OPHN1, GYG1, NPR2, IGFBP3, LGR4, CASQ2, THUMPD3, VSIG2, PODXL, CHST9, VCAM1, TSPAN11, TPRG1L, CBLN1, MYRIP, PKN3, SLC17A7, LRFN3, VGLL3, NPTX1, SLFN5, PCDHB14, LRRC3B, CTIF, SFXN2, RHOU, SLC35F1, NFIB, EFCC1, CDH6, RFX5, ZNF558, PLCD3, PATJ, FXYD5, CD177, LYPD1, ACBD3, ZFHX2, CFAP126, CDH13, CDH4, NRP1, SYT6, WDR38, MYO1D, SYT13, ZSCAN18, FOXC1, B3GALT1, POLR1F, ENHO, EPB41L3, SLC2A13, CFAP77, SLAIN1, FGD1, HEY1, NKX6-1, SNX8, SPSB1, TUNAR, KRT81, GPI, ADM, PLEKHA1, MASP1, CEP15, ZNF655, NR5A2, APLN, STAR, NCAM2, FAM78B, TAFA4, FGFR2, KRT14, PHKB, EOMES, GRIK3, PHYHIP, LMX1A, ARHGAP36, TMCO1, PYGM, PTPRR, PRR5, PROC, OLIG3, CHST1, SPTLC2, MTURN, GPATCH4, GRM3, CD46, CNPY1, TGM2, LSR, TCF7L1, ATP10D, NPTX2, TES, LRP2, PTN, FOXJ1, SRL, KRT8, RELN, CCDC3, ITPKB, TFAP2C, VAMP1, EN2, RASSF4, CCL11, TESK2, DCLK2, TSPAN5, FAM163A, TMEM8B, FAM162A, CTSK, HES2, KDR, SLC16A12, RAB26, NSD1, LAMC3, CDC14A, PLA2G2A, AGRN, GJA5, ANPEP, NMU, SDK1, TMEM71, FEZF2, PLEKHH1, GFAP, IER5, DMRTA2, TWIST2, SLC16A14, MTUS2, SMOC1, STX3, NKX6-2, TOR1AIP2, SYT9, ITGB5, PRR5L, GAD2, PHKA2, AKR1B1, CACNA2D1, DGKZ, WDR49, TXLNA, CADM3, RIC8B, CD36, ARX, POGLUT1, EBF4, TLE1, CDH15, CCND1, MAP1LC3A, PCDH10, MAFB, GREM2, DSP, A4GALT, SPOCK1, CFAP107, NDST1, PLAG1, FBLN7, RGCC, MRGPRF, ALDOB, NDP, AK7, CFAP52, TRH, CSRP2, ERFE, HOXB2, GATA2, SLC24A3, KISS1R, CERS1, H2BC18, PLCB3, DAW1, CXCL12, CHDH, PWWP3B, DCT, ABCA3, TMIGD2, PRDM14, RAP1GAP2, TMEM176B, TEF, H2AC6, PTPRU, EPHA7, FYN, PLXNB2, VAX2, ZNF736, WNK2, ACSL4, SERINC2, ARHGEF25, ETV3, METRN, MPPED2, PIPOX, NEUROD6, INHBB, RAB27B, NRGN, FBXL7, LPCAT2, GPNMB, MICALL1, DNAJC21, LRP4, ZNF883, DTX3L, CDH22, BMS1, PLEKHG1, LRRC75A, TMEM200A, HRK, AGTR1, PLPP4, NEK7, GDF10, GBX1, MGAT4C, KLF1, CCDC40, SPMIP2, TMEM108, NEFL, CDC25B, GNG8, JAM2, SPHKAP, GOLT1B, OMG, ZRANB2, MEIS2, IL17D, FZD9, PLXNB3, SLC22A3, DDN, ANKRD10, ESPN, IQCE, COLGALT2, C2CD2, GNL3, CLXN, CARD10, PRPH, FABP7, EDA, ZFYVE16, MPHOSPH10, TMPRSS7, MRI1, STUM, EZR, TIE1, PRICKLE2, TLCD4, FAM43A, PDGFB, MDGA1, PEA15, CIMAP3, DCBLD2, PRKCE, XKR8, DDIT4, GYS1, DEPDC7, B3GAT2, EFTUD2, ARHGEF19, TBR1, HAS3, CPM, SPINT1, SORCS3, SSX2IP, ZNF280D, BMP6, RIMBP2, SPMIP6, LTBP4, GPC1, H2BC5, SFN, COL4A2, GUCY1A1, EPN1, GPR50, PPP2R1B, TMEM176A, GAB1, CKLF, PENK, SLC1A3, STRADB, PIK3C2A, MLLT1, SSTR1, SHISA9, CTXN1, FBXO22, LARS2, BRINP1, FOXJ2, ITGA7, VIM, KIF26A, RANBP2, CAPRIN2, DBI, NEFM, EPHA3, GNG7, CHCHD7, CHMP2B, MT3, TBX3, DAZAP2, C1orf115, PCSK9, TTR, NPRL3, EIF5B, SEC23IP, SMTNL2, DHRS3, GLP1R, PAG1
